Paper: PMC11238507
Source: Rummagene, which extracts columns of genes from supplementary tables. Genes are given as human symbols even where the study used another organism, and not in the table's order.

Column: 13073_2024_1358_MOESM1_ESM.docx-0-Gene
Genes (15): BRCA1, CBS, CBX4, DNAJA1, GRB2, HRAS, KCNH2, NUDT15, PPM1D, PSAT1, SERPINE1, SLC6A4, SUMO1, UBE2I, YAP1

Column: 13073_2024_1358_MOESM1_ESM.docx-2-Gene
Genes (7): BMPR2, DHX30, GABBR2, KCNC2, MSI1, RAB5C, SATB1
